Paper: PMC12307528
Gene lists read by software from the paper's tables and supplementary files (Rummagene). Names were converted to human gene symbols, whatever the organism studied; row order is not kept.

Column: 10875_2025_1913_MOESM1_ESM.pdf-1-CD45
Genes (6): CD34, CD33, CD19, CD274, NECTIN2, NCR3

Column: 10875_2025_1913_MOESM3_ESM.xlsx-NK2A_vs_NKneg-Upregulated_genes
Genes (254): NDUFB6, NCR2, MATK, SRGAP3, SAMD3, BAIAP2L2, RPS15A, SRSF3, EEF1B2, ZNF683, EVA1B, MFGE8, RPS15, SKP1, PLCG2, RPS4X, COX5A, PELO, PRKAB1, RPS13, DENND5A, EIF3E, ZYX, CDKN2D, IFITM10, THEM4, TLE3, RPL4, MBNL1, MYO7A, STARD10, CAPG, XCL1, WDR1, COMMD7, TNFRSF11A, RPL23, NSMCE1, ELOVL5, C19orf38, TNFRSF18, CD81, MPG, GRAMD4, RPL31, CLNS1A, SELENOS, CCDC71, ADCY3, SH3BGRL3, DGKZ, RPS2, RPL7A, RPL29, NELL2, PRPF6, ESD, ATXN10, KLRC1, HLA-DMB, RPL13, KCTD21, NOTCH1, PCNP, FAM167A, CORO1A, IFNG, CCR1, ROMO1, ZNF740, S100A13, TMEM123, CAPN12, ITGAX, BMF, EEF1A1, TCF7, ARHGEF6, RPL5, IL12RB2, PRAG1, RPL22L1, ESYT1, ATP1B1, RAB37, RPL19, RPL35, ACTG1, GPR68, STK17A, EIF3H, COTL1, ZNF22, NUDT19, SH2D1A, RPS24, NOP53, CMTM6, PLEC, ITGB7, EPHA4, RPL17, RPS6, SLCO3A1, CNN2, CTSW, RPLP2, TPT1, PLP2, RPS5, SOX4, RPL6, AGK, RPL7, CLU, GSTP1, SEPTIN11, HLA-DRB1, RPL35A, IL7R, RPL15, CD33, GALNT1, RPL9, PACSIN1, RXRA, FES, RPS29, KIAA0319L, MAFF, RPL13A, OSBPL8, APOBR, RPS18, CSNK1E, SLC16A3, DLL1, HLA-DPA1, MAML3, PDE6G, REPIN1, BHLHE40, RPS21, ITGA1, RFX2, RPL24, NCDN, CD2, HOXA9, FLI1, TOB1, EPHA1, HOXA10, GNLY, RPL23A, PPP1R9A, SPAG7, RPS27, LDOC1, CXCR6, TMEM14C, RPL36A-HNRNPH2, CD96, KIR2DL4, RPS23, NCF1, STN1, EEF1G, RGS10, CD44, PLA2G6, RPLP1, ITM2C, IGFLR1, TIFA, FXYD5, COPZ1, RPS12, EIF4B, HLA-DRA, RPL41, RPL30, RPL10A, FXYD7, MGAT5, IL10RA, UFC1, FGR, NME2, RPL27, CD52, ZNF593, GLO1, ATXN7L3B, RPL32, CLDND1, RPS28, SCT, RPL18, RPL37A, GSN, NCOA4, RNF130, SLC39A10, PDE9A, DUSP4, NACA2, NCAM1, FLOT1, RPL36, MMP25, SSR4, LRRC75B, BMP2, CRYBG2, XCL2, SEPTIN9, RAB3GAP1, KLRC2, MFF, CCR5, LSM4, SELL, SPINK2, XBP1, SLC1A4, ATP5PB, STK17B, RAB29, RPS3A, CNIH1, GOLIM4, RPSA2, DHX16, GZMK, PPP1R14B, RPL37, EIF3F, LGALS3, RPSA, HLA-DMA, SMYD2, ANTKMT, TMEM256, RPL10, VIM, GSTO1, WNT11, GPR183, RPL36A, IGFBP4, NPRL3, RPS10, NME1-NME2

Column: 10875_2025_1913_MOESM3_ESM.xlsx-NK2A_vs_NKneg-Downregulated_genes
Genes (89): TNFRSF4, LIF, CXCR2, TRAF4, ABCB5, PARD3B, SNTG1, PCDH20, ARID5B, ABCG8, CD3G, SCRIB, FAM163A, PLXNA1, DAG1, PRDM1, DAB2, ZNF805, CGNL1, PPEF2, EGFL8, DUSP2, CCL1, DTHD1, F2R, IGF2R, SPRED3, WDFY4, LAG3, IQSEC1, EPAS1, AGXT, MAF, CELF4, LAX1, CD6, ADAM19, FOXP3, CFHR3, CD3D, DGKD, HAPLN1, SPAG6, GREP1, ECEL1, SLC25A37, CD4, SMPDL3B, PARVA, IL23R, JCAD, ALDH1L2, CTNNA1, LGR6, TNFAIP2, IL4I1, TNFRSF1B, ARGFX, PARP15, GOLGA6L2, CFAP418, ZFHX4, CCL22, MRAP2, ATXN1, NPTXR, PTPN20, NHEJ1, FCRL6, CXCL8, KIFC3, ZEB2, DDR1, ZNF253, CD8B, RAB5B, QPCTL, TTC23, NCCRP1, ZNF160, IL13, GK5, NUMBL, SPON2, SGCZ, POU3F2, ST3GAL4, DGKA, B3GALNT2

Column: 10875_2025_1913_MOESM3_ESM.xlsx-NK2A_KIR_vs_NKneg-Upregulated_genes
Genes (332): YES1, ZNF785, TMPRSS11B, TPD52L1, KLRC2, GLG1, COMMD1, RABIF, CCDC163, SPRY4, CASS4, KCTD20, C5orf24, ZNF844, PRPF38A, MFAP5, HM13, ZDHHC15, CDKAL1, ACOT2, CFL2, SNRNP35, CREG2, TBC1D5, POLE3, CAMKK2, CEP97, WWC3, FUT9, CAND1, NAIF1, EFCAB10, ORC1, MGRN1, PLEKHH2, ZNF430, ZNF570, CARHSP1, TTC7B, DSEL, ZC3H10, CFAP68, MRPS23, GLUL, TMIGD2, CD109, HIGD1A, VSX1, ZNF429, FBLN5, CEP104, PXMP4, TNFRSF10A, AIPL1, OPRD1, RAET1E, NCKAP1L, ANAPC15, KIR2DS2, ZNF329, COX7B, SNX22, TLCD4, TMEM106A, NIPAL1, PHAX, ONECUT3, KIR2DL3, COTL1, MICOS10, KIR2DL2, ATP5F1A, CAMK1D, KLF17, ZFHX3, VMA12, KLRC1, CDC42BPG, PPP1R3G, AOPEP, TM7SF3, DESI1, MIPOL1, TMEM127, PLAC8, LRRC8B, POLR2D, PTPRM, RAB29, ICA1, ST3GAL2, FSD1L, PTPN9, CCNY, LYSET, ARHGAP26, TMEM98, SPPL2A, MGAT1, SDR42E1, SULT1C4, ZNF813, DNAI7, SLC7A11, C22orf39, TCTA, GRB10, MISO1, STAT3, TNFRSF11A, PAG1, RHOH, STK4, NOL6, TSN, PLAUR, SHISA2, GLB1L3, CTNNA3, MYOZ3, IFI6, MED28, TLL1, OGFOD1, KCNE4, TRIM58, KCNE3, DMBX1, UBXN2B, IL17RA, ZNF490, KIF11, POFUT1, ITGB8, MSH3, NFKBID, ZNF714, RCSD1, F2RL2, ZNF530, TMT1A, QRFPR, SLC48A1, LIN28A, MYADM, IL18, SLC12A6, ALDH3A2, NPHS1, IL1RN, TLK2, ARIH2, PPA2, FAM20B, C1orf50, TP73, CACNG2, LDAF1, NATD1, PAK4, RD3, TMEM267, FAM177A1, NEUROD2, CACNG5, WDR59, SYNRG, CUL4A, RAD1, SLC39A10, SLC30A9, CNPY3, HMGB1, STX11, DCUN1D5, ZNF517, ETFDH, EIF1AD, NRIP2, ATP5MGL, NICN1, ST3GAL6, KLHL42, KRT8, TAF8, FAM169A, TGS1, TEDDM1, FAHD1, FAM117B, TPST2, POLR3C, MCTS1, ZNF835, ANKUB1, KCNJ14, ARPIN-AP3S2, TTPA, GOLGA6L6, FBXO32, KCNT1, C18orf32, RASL11A, ELOF1, SERF1B, PEDS1, NDUFA3, SHLD1, ALDH5A1, BAG5, ANKH, ZNF789, TMEM17, KIAA1755, OTULIN, DRAM1, RETREG3, DNAJC22, SNX1, ZNF696, VMA21, TRIB2, MBD3, TMEM126B, A4GALT, PLA2G2D, MEGF8, AFMID, SHOX, NMD3, WIPF2, RNF150, SLC30A4, CASP9, L3MBTL4, MOK, EXOG, LRG1, RTN4IP1, MARCHF2, DBT, CPD, SLMAP, HOOK3, DNPEP, SLC2A6, ARPC5, PAPOLG, CD2, SLC67A2, GPANK1, ZNF563, N4BP2, RAB11FIP4, EXOC6B, FABP2, ZNF284, CNR2, PCNX4, A1BG, ZNF492, IL10RB, THG1L, NANOS1, USP14, PPIL3, QRSL1, SCAMP4, CIROP, TPM3, FAABTP, FOXJ3, ZNHIT6, SEPTIN10, ZNF425, IFT38, DCT, PRF1, DNM1L, MCM10, DSC1, NR6A1, A2ML1, DENND6B, FLCN, KIR2DL1, LAMTOR3, KIR3DS1, GPN2, DCAF10, DCAF11, KIR2DS4, SIGLEC15, NUP58, HTR3B, PAIP2B, FOXRED2, SLC24A2, ERC1, CD226, TADA2B, NCAM1, STOM, LRRC47, ADA2, ZNF506, DCTN5, C12orf43, INTS2, BAIAP2L2, TKFC, PGPEP1, POLR3A, KLHL30, FECH, SCN3A, ZDHHC24, TMEM53, GLOD4, PRDM14, REPS2, VSIG1, LYN, UGDH, IFT54, PSMG4, ZFP64, TRAPPC2, CDCP1, NEU1, PLIN3, SELL

Column: 10875_2025_1913_MOESM3_ESM.xlsx-NK2A_KIR_vs_NKneg-Downregulated_genes
Genes (140): TNFRSF4, PHF11, EXOSC3, JTB, MRPS24, CHCHD4, CCL1, SULT1A2, TRAF7, NPM1, ADH5, NBPF26, LMNA, ARL6IP4, SULT1A4, LAG3, LTB, EEF1B2, TRAF4, RBM14-RBM4, UBQLN2, RUVBL2, CCDC59, TARP, HERPUD2, KLRK1, GON7, RP9, HNRNPH1, ZMIZ1, PABPC3, MED30, EOMES, INF2, DUSP2, YTHDF2, PABPC1, HSPB1, HSP90B1, PTS, HNRNPH3, DNAJC2, TRA2A, SMYD3, DYRK2, TUBA4A, GGNBP2, DNAJC25-GNG10, COX7C, BCL2L2-PABPN1, PABPC4, USP16, CDKN1B, MAF, MRPL20, GOLGA8K, SRSF3, DRG2, COXFA4L3, CD3D, MRPS35, VBP1, TNFSF4, SRP9, NPIPA1, PRPF38B, NME1-NME2, LONP1, PPP1R8, DDX49, KHSRP, MDH1, RGS10, KRCC1, ACTR1B, KIF21A, ANKRA2, ILKAP, PABPN1, SSRP1, LGR6, C1QBP, RPS25, DDT, GNG10, UPF3B, UBE2F, SRSF7, LY9, ATF4, BAZ1A, PET117, GNA15, SUCLG1, RAD23A, ZNF32, SBDS, ZNF511, APIP, OSM, PPP4R3B, MACROH2A1, CSF2, ZNRF2, CD3G, SIVA1, RBM17, PSMD11, CCDC174, PIGY, PPP3CC, ID2, PRKRA, NME2, PSMB7, INTS8, ATP6V1G1, SRSF6, NDUFA12, DUS1L, PLEKHO1, LIF, AHR, COMMD8, HSPD1, TKT, PWP2, PPIL4, MRPS30, ANKHD1-EIF4EBP3, NAA10, FLT3LG, HPRT1, URGCP-MRPS24, MCUB, CD27, RGS16, TBC1D2B, NDUFAF4, MICU2

Column: 10875_2025_1913_MOESM3_ESM.xlsx-NK2A_vs_NK2A_KIR-Upregulated_genes
Genes (1761): DPH2, TOMM40, C2orf68, RYBP, NDUFA7, KLRK1, ARL4C, CCDC174, ASAH1, EEF1B2, TRIM47, EIF2D, MTLN, TSPAN4, JAK1, UBE2Q2, C1GALT1, NOTCH2, SOX4, NCBP2AS2, ZFAND6, ARID4B, ITSN2, PSMA7, PPT1, PCMTD2, SRM, RAB37, MRPS18B, CD83, UBASH3A, LSM1, SMN1, TMEM42, NR1H3, FRG1, HNRNPAB, NCAM1, RABAC1, GTF2A2, TAX1BP1, MATK, IWS1, PRKRA, LIF, HACD3, TRIR, PARP4, EDEM1, RNASEH2B, XBP1, DEXI, HNRNPA1L2, TRABD, EPHA1, EEF1D, EPC1, SELENOF, REEP5, RPL31, ZYX, UBE2B, DRAP1, PLTP, UTP3, PDCD6, THOC7, ATP2A2, ADH5, ANXA7, KTN1, ARPC1A, POLR1H, SMIM20, BIN1, ATP6V1D, NDUFS7, KLF13, IRF8, TCP1, VEZF1, NOLC1, RAD21, ADCY3, B3GNT7, ZDHHC18, ELOB, RPL11, TAF9, PABPC3, COMMD6, SEC31A, ABT1, OTUD1, ANKRD10, ATP1B1, RNF113A, NT5C1B-RDH14, RANBP9, UBL4A, MNAT1, DGKZ, EIF4A1, CDK2AP1, ZNF75A, KATNBL1, SHC1, TTC3, ZNRD2, ARL6IP5, FAM107B, RPLP1, FNTA, RPLP0, LYPLAL1, HMGN4, RPL36A, LAMTOR2, EMD, HNRNPA1, UQCRH, BTF3, GRAMD4, ZNF853, JTB, AFTPH, LMNA, CNPY2, TCF7, SEL1L3, PES1, EIF3CL, ANP32A, NPIPA2, C1orf21, RABGGTB, STOML2, MRPL57, FES, RPL26, MAFG, PRELID3B, EDF1, CHD2, CDC50A, PARP1, GORASP2, MESD, ZFP36L2, C1QBP, RPL27, UBL5, WAPL, RPS19, ATRX, NAT10, CRTC3, UBXN1, SNURF, METTL9, ATP5F1C, NDUFB6, PPP1R11, CCT4, SRSF3, SRSF11, NPAT, IRF2BPL, PCMT1, SRPRA, LTA, ANKRD27, TUBA4A, PDLIM1, TIMM9, ATP5MC3, ATP5MC2, CABLES1, ESD, TSTD1, HOXA10-HOXA9, CAPN2, ZRANB1, IMPDH2, TXNDC9, EMP3, ANKRD11, SELENOM, TOB1, ACTR2, ZMYM5, EIF3E, NARS1, PNRC2, RPS27, B3GNT2, RTF2, TSC22D3, ICAM3, MAP3K3, DCTD, SBDS, MRPL3, WBP1, PSMC2, RPL4, NOL4L, EXOC1, TSPAN33, SRPRB, ILF2, GZMK, RXRA, TINF2, ACAP1, KMT5A, MZT1, LAMTOR5, DHRS4L2, TTLL10, NDEL1, TMEM258, MTIF3, SEPTIN6, ITM2B, RAB7A, INTS12, EMC4, EIF5B, ATXN10, SF3B6, RB1, RNF103-CHMP3, SLC25A5, SNU13, BMF, AAMP, SH3GLB1, RBM25, PHIP, CFAP36, ADGRL1, SEPHS1, IFRD2, PTP4A2, EXOC2, MFF, IGFLR1, EEF2, RUFY1, FKBP8, EBNA1BP2, RPL13, QPCT, PRMT2, RIDA, STX8, KIAA0319L, SSR4, UFD1, GLCCI1, ACTN4, TCEAL8, LMO4, PRPF40B, SERBP1, MIF, ZC3H13, SRSF6, SPDYE6, UBTF, UQCR11, CDKN2D, RFX2, TXNRD1, CSDE1, SNUPN, STN1, SNRPB, SMDT1, CUTC, DDAH2, ATP5F1E, HSPA9, SEPTIN7, URI1, ATP6V0B, TRIM4, AP2A1, TXN, ATRAID, PIAS1, MMP24, SFPQ, NGRN, JPT2, ABCC1, CSNK2B, MTM1, GCHFR, RPS17, FLII, GOLGA8N, ALKBH5, UXT, MORC3, EMC7, RPL10, EIF2S3, MAPK1, CZIB, SESN1, SNRPG, DDX17, HPS3, ARRDC3, EIF4H, RMDN2, VPS36, EIF3K, RNH1, PPCS, CLSTN3, U2AF1, EIF3G, PHF11, ATP5MG, NOMO3, CD96, RPL17-C18orf32, TUBE1, MGME1, RPL9, NOA1, SLTM, POR, KBTBD4, ARLN, SF3B5, FOS, POTEI, CCR5, TMEM50A, CASKIN1, RSL24D1, SLC1A4, SCYL2, ARMC6, PTS, NSMCE1, FKBP2, ARF4, GNA13, LRRC75B, RABL6, CASTOR1, RPS10-NUDT3, HMGN1, TBK1, PGK1, TZMP1, RESF1, CISD1, ZFP36, ZNF683, EMB, MRPS7, RPL36A-HNRNPH2, AIMP1, RPL29, PRMT2IP, NOB1, SEPTIN9, PABPN1, CD300C, ADCY7, TCOF1, PRRC2B, SLC38A1, TXNDC5, ARF6, SPG21, FBXL12, NOP56, SNRPA1, PPP4R3B, HUWE1, WDR1, DOK1, POLL, ATP6AP2, RBM14-RBM4, CUL3, GRAMD1B, RDH14, TMEM223, TLK1, MRPS24, PRKAB1, NDUFS5, TIMM13, ECI2, PPP1R14B, DAZAP2, PAIP1, LTA4H, MRPL18, BPTF, ZSCAN18, PIGC, NUCB2, PMF1-BGLAP, PURA, ISCA1, CCDC91, RAF1, AGAP4, RASGRP1, NEMF, CD46, COMMD3-BMI1, NME7, RPL18A, FUNDC1, UBXN4, DARS1, CAP1, GPX4, LDHB, PRIM1, SRSF2, UIMC1, HNRNPM, SELL, NAP1L4, LCP2, UQCRB, ATP5PB, FN3KRP, PHB2, C9orf78, CCL1, TIE1, RNF130, PSME1, GOLGA8K, LOC112694756, RPS15A, H2AZ2, TTC4, PSMD3, TMEM35B, CYC1, OST4, GRK6, TFB2M, PCNP, CDK13, CNN2, STXBP3, TBCA, BTG1, C19orf53, BRD8, CEBPZ, IFNG, TPT1, CTR9, GOLIM4, CTBS, KBTBD2, PDCD4, NOMO1, ATP5PF, TERF2IP, ZFR, LTB, TMEM141, R3HDM1, DNAJC8, ITGB7, APH1A, RPS12, EOLA2, TMEM203, C19orf44, GON7, NDUFB8, PPP2CB, ABRACL, AGK, NELL2, DCUN1D1, IL4R, MAK16, NDUFB10, CCR1, AZI2, HSP90AB1, MICOS13, TOR1A, TSEN15, STT3B, COX5B, KEAP1, LRRC59, EOMES, TRIAP1, ZNF593, RPA1, ERICH1, FSAF1, POLR2I, GMFG, UBE2E1, DDX6, UBQLN1, RPL35, NSA2, GPR68, RNF168, SMAP1, TLN1, CTNNBIP1, RALBP1, CD164, MGAT5, NT5C, STARD10, LPXN, PRKACA, UPF3B, WASHC2A, NDUFB9, DUSP1, GATA3, NCR3, COX6B1, RNF7, CD55, DIMT1, COA4, TXNDC17, PSMA1, GTF2I, HSP90B1, MRPS15, NIPSNAP1, HNRNPUL2, LAMTOR1, HNRNPD, APOBEC3D, SLC7A5, UNG, STUB1, MTMR10, METTL26, NOTCH1, ACP1, COPS4, VAMP4, H3-3B, MIA3, DNAJC2, ITGA1, PAK1IP1, SLAIN2, FANCA, RPL23A, IGFBP4, PFDN1, SWI5, B4GALT5, SCCPDH, BEX3, CPNE3, CYRIB, ATP5PD, ATP6V1G1, ROMO1, NOTCH2NLB, SMARCC2, DRG2, SRP9, ENOPH1, RPL10A, RPS4X, DNAAF2, GOLGA8R, DDX49, DOCK8, MTHFS, N4BP3, ZNF644, PPRC1, EID1, NUDT16L1, FMNL3, TMEM123, CARM1, RFTN1, POLR2E, MBNL1, BBS1, FHIP2A, WDR75, RPL6, PRPF6, COTL1, DDX5, TUBB4B, NDUFC2, TDRD7, ZNF622, CKLF-CMTM1, CFDP1, MRPL43, KPNB1, RALA, PRPSAP2, ABCB1, OCEL1, EIF3C, HGH1, RSL1D1, RHEB, NPIPA1, PSMB4, MDH1, PRDX3, EIF2B1, COLGALT1, FH, RPS26, RPL18, MUS81, PCF11, NACA2, CLN6, NDUFC2-KCTD14, DDX60, HERPUD2, CUEDC2, NVL, NDUFC1, SUCLG1, MAPKAPK2, PPP2R2A, RAI1, RPL13A, PDE6D, UBE2F, ATIC, USP48, GOLGA5, EIF4EBP1, RPL36, PSMD4, PLEKHO1, CTNNBL1, SLBP, RPA3, KGD4, CD44, VDAC3, RBM3, MED30, RPS15, FOXC1, LRRC37A2, ERCC5, RPS8, SMC4, CTSW, GTF3A, DERA, PSMD7, CCR7, HNRNPA3, MRPL54, TXNDC12, BANF1, MRFAP1L1, SKP1, ARL2BP, SPATA21, DDX50, PAXIP1, MRPS35, ANKHD1-EIF4EBP3, CCT6A, IKZF1, SEC11A, MLX, RGS16, CHMP2B, NHP2, TARP, PDCD2, PDHB, MIF4GD, DPYSL2, AKTIP, RPSA2, WDR45B, NBPF14, THUMPD1, HLA-DPA1, SNRPD2, CENPV, NT5DC1, PRDX5, ELOVL5, RPL7A, LOC102724594, GUK1, KCTD21, BLOC1S1, CD3E, NBPF19, TAF3, LXN, BOLA1, PACSIN1, EIF3F, MRPL39, MYC, VAT1, G3BP2, MYO7A, PDE4B, TMEM14B, THYN1, DHX9, ERP44, HAX1, TIMM17B, UXS1, KCTD5, PWP1, PLP2, PHF20L1, RPL8, MTCH2, CSNK1D, HNRNPC, ENO1, NR1H2, EIF3D, MAU2, MRPL23, SNRPB2, CRYL1, PRDM8, RPS9, CCDC47, MRPL33, HOXA9, PPP6C, RHOF, NDUFAF4, MRPL20, AAR2, ERMP1, GSN, ISOC1, PYURF, TIMP1, ACTR10, NAA38, DEK, ZNF350, LRRFIP1, MPHOSPH10, DNAJB11, MRPL17, XCL2, MMADHC, RPL39, ZDHHC13, SH3BGRL, RPL36AL, RPL38, RPS29, ATN1, BAZ1B, CXXC5, PSMD6, ATP5F1D, VDAC1, JPT1, SNX4, OSBPL8, RANBP1, GALNT1, PTGES3, GPN3, CHPT1, SMN2, SPCS3, MAP1LC3B2, WASF2, UTP18, ZMIZ1, VDAC2, TAOK3, UQCC2, DNAJC9, EXOSC8, PKIA, ITGA4, LSM2, HLA-DRB1, CAPG, RPS25, FUCA1, SDHD, RPL24, PA2G4, UBQLN2, VIM, IL7R, CHD4, LOC114841035, DCAF13, PSMB5, YBX1, VSIR, UBE2I, SPINK2, IL2RB, PHF19, PLD3, RP9, FCHSD2, HPRT1, RPL30, UQCRFS1, SRP54, HSPD1, MARCHF5, TC2N, PIP4K2A, H3-3A, MIER1, ILF3, SAP18, THRAP3, SSRP1, DAD1, TBC1D10A, SPAG7, RPS10, CALHM2, AMZ2, SCRN1, PARN, KIF21A, PLRG1, MTX2, NPM1, MMP24OS, EIF2AK1, ITGAX, FAM32A, GPATCH1, FXYD5, ETNK1, RCOR3, UBE2J1, NDUFV2, OVCA2, ID2, LDHA, ELF1, CD63, RMND5A, CSNK1E, TIFA, UBAP2, MRPS6, HDDC2, RAB3GAP1, TSR3, CHMP2A, PSMD8, MIS18BP1, DDT, FAM149B1, MRM2, NBL1, NPIPA3, BCL2L2-PABPN1, CCZ1B, FOXN3, UQCRC2, RPL22, MGST2, COQ8B, B3GALT6, EXOSC10, TMEM216, TXK, IL27RA, PERM1, MRPL9, TAB2, MPG, GNL3, TUBB3, SMARCC1, CDC42SE1, FLOT1, COPB2, TLE3, TBCB, PPIA, NAA10, TES, TPI1, MAP2K2, CCDC71L, RPL27A, RPL21, DNAAF5, MCUB, PPP1R8, FBL, APEX1, CHURC1-FNTB, ARL6IP4, GGNBP2, ZNF765-ZNF761, SGTA, ST6GAL1, RGS10, RBM17, ZBTB7A, CDYL, EWSR1, NDUFB11, GOLGA8O, NCK2, NBPF26, NACA, RPS6, LONP1, RPS7, MCMBP, DDX42, AEBP2, BCAS2, PPP1CB, MMP25, CMTM3, TRIM33, PRPF38B, CUTA, YWHAQ, ZNF32, EIF3H, FUCA2, RPS24, BBIP1, CSF2, YWHAE, H3-5, SELENOK, ZNF274, TCEAL3, SENP7, FARP1, GPR153, RNPEPL1, NTAN1, GOLGA8J, BRD4, CALM2, NDUFA11, DRAM2, CAB39, PARK7, PABPC4, TRMT6, PET117, PDCD5, ANXA2, KRT86, EAPP, KDM6A, ATP5PO, SYNCRIP, E2F3, NDUFA12, BMP2, EIF2S2, PGM2, CCDC73, KLRC4, PPIAL4A, ZC3H7A, MRGBP, FMC1-LUC7L2, NBDY, TMEM14C, MARK2, EEF1A1, TMEM87A, CD27, TOMM5, UBE4A, TAF15, ARPC5L, GNA15, HIRIP3, CCT7, CNOT2, DAP, KLHL25, ETHE1, SLC25A39, RUVBL2, PAIP2, DCTN3, PLCG2, RPL12, SARNP, RNF5, SPDYE15, TAF4, ATP11B, DDTL, XCL1, AREG, XRN2, SNRNP40, HSPB1, CYSTM1, CCDC59, TBL3, MTREX, PAXX, MFGE8, MRPS30, MLLT3, ANKRD36B, CHCHD1, IL16, SMIM10L1, ING3, HNRNPF, H2AJ, MICU2, RPL26L1, MTPN, SURF1, RRN3, EP300, TUBB2A, OFD1, PSMB1, CALM1, GALNT2, DNAJC3, MAP2K1, DNAJC25-GNG10, TUBA1A, TIAM1, NCR2, AURKAIP1, CCNG1, SEC11C, FRS3, PSMD1, CLDND1, NOP58, MZT2A, RPL23, ESYT1, BRD3, LARP7, LSM12, SF3A1, USP1, PFDN4, FERMT3, AP3D1, NFE2L2, NDUFA2, AKT1, C1D, BIN3, LOC102724159, LAPTM4A, ERLEC1, GABARAPL2, UBE2D3, CD52, TYROBP, SEC61B, BEX5, SCT, COX6C, ABHD17B, AGO2, ACAT2, IER3IP1, USF2, BIVM-ERCC5, CARD19, KLRC1, MRPL16, NDUFAF3, FKBP1A, LSR, COX7C, YTHDF2, SIDT2, HBP1, PFDN5, LDB2, OSM, DUSP4, NBPF10, DEGS1, PPM1G, MRPS9, KLRC2, OGT, DDX27, RPL41, TUBA1B, TFG, WASHC3, SART1, DENND5A, RNF43, HNRNPA2B1, PRPF40A, CENPO, ITM2C, NSMAF, CORO1A, ISOC2, RWDD3, POTEE, CDC26, PEDS1-UBE2V1, AHR, SRSF9, CD82, TRMT112, ALDOA, POLR1D, CAPRIN1, CKLF, PPA1, ARL8B, C19orf38, GNG10, TRIM8, TPTEP2-CSNK1E, RGCC, MED8, L3MBTL3, CHTF8, NOMO2, DTYMK, ZNF428, SMYD2, SUCLG2, NMI, SIVA1, C6orf62, PEBP1, ATP5IF1, REXO2, NBR1, VRK2, CAPZB, IK, RBBP6, HNRNPH3, SMARCE1, PSTPIP1, PPIG, CDC123, PSIP1, RPS27A, NUS1, SCFD1, S100A11, SON, ATF1, COPRS, NCOA4, RPL37A, MYSM1, PLEKHN1, SEC13, C1orf56, ELAVL1, ST20-MTHFS, GADD45G, SQLE, BICD2, GRHPR, MAFF, SRGAP3, SERP1, RNF4, URGCP-MRPS24, RTRAF, CHCHD2, MZT2B, CERS2, PFN1, KIF5B, MEX3C, IMMT, RAD23A, GNPTG, POLR2K, CWC22, RPS11, THOC2, RPS16, GYG1, RER1, ERP29, DBI, KAT5, TNFRSF18, DNAJC1, WNT11, C1orf35, ZNF800, ACTR3, ISY1-RAB43, DDX1, BLVRB, UBE2A, HOXA10, CCDC86, CCNI, HMGN2, TCTN3, AKR1A1, ABL1, CAPZA1, STK17B, SCAND1, BID, LTV1, BMI1, RAD23B, NAA20, KRT10, CMTM6, PPP1R15A, DDX39B, RUNX3, ANKRA2, SMS, PRPF19, TPR, RPS18, POLG, NME2, RBMS1, IL32, MAML3, TGFBR1, RPS2, MGMT, REPIN1, H2AZ1, GNA12, PAF1, LSM10, ADNP, ITGB1, RYK, SMIM3, BAX, CCNQ, GPR183, TRIM28, DUSP11, PMPCB, KMT2E, RTL8C, FTSJ1, RPL19, CMC1, EIF1, PCNA, HNRNPH1, TUFM, NBPF15, MBD2, HMGXB4, RDX, FEZ2, MRPL36, DHX16, DYNLL1, REST, SEC14L1, MED10, BHLHE40, HLA-DMA, UBE2M, IPO5, HSD17B11, TTC1, STAP1, CD160, YKT6, CCT8, UBE2J2, MRPL34, CIRBP, ST13, TAF10, PPP2R5A, XAB2, UBE2R2, GKAP1, NUDT16, EVA1B, SAP30, LEPROTL1, MPST, COMMD3, OCIAD2, M6PR, CCDC51, MSMO1, SNF8, NCDN, YBX3, GNL2, PRDX4, SPCS1, TSPO, ATP5F1B, UBE2G1, HINT1, SH3BP5, ICE1, YRDC, ETV6, TKT, CLNS1A, ERGIC1, PTGES3L-AARSD1, SOS2, THAP7, RBL2, LIMK2, SKIC8, HSD17B8, RNF181, TMEM256, RPS5, ILK, TMA7, SNX3, NUDT21, PRDX6, CYB5R1, S100A10, RPL22L1, AKAP17A, EXOSC3, FAM120A, TNFSF11, TRAPPC2B, ARPC4, ISCU, SNW1, IL23A, ANKRD36C, TSPAN5, RPS21, CD58, GOLGA8S, CLTA, DAXX, MACROH2A1, BEX4, NDUFB7, MRPS26, PNMA1, MRPS2, UBLCP1, C7orf25, PNP, TCEAL4, CACYBP, RNF11, ZBED4, SPDYE14, ZNF22, HIBADH, GLO1, MYL12A, TRAF7, MYD88, STRAP, MAT2A, CNOT9, TRA2A, PAFAH1B1, PPP2R1A, MYL12B, IFITM10, FLI1, PSMD14, CTCF, NIPBL, KANK3, ACTL6A, PRRC2C, STK38, TRPT1, DYRK2, IGBP1, CLK1, RAB33A, TIMM23, PNN, ZNF511, METTL5, HNRNPK, AP3S1, ADSL, KRCC1, YEATS4, FBXO4, RPN2, CNOT3, CXCR6, FXYD2, NDUFAB1, DHX15, SRSF7, LENG1, PPIL4, ZNF395, S1PR1, VMP1, SGMS1, ENG, KLHDC2, RPL3, HSPA14, PELO, ZDHHC12, HVCN1, MT1G, MAN1C1, BRAP, PABPC1, NOP53, KLF6, SET, STAM, SMYD3, MYCBP2, GHITM, FPGS, ANP32B, PCBD1, COMMD7, TMEM43, KMT2A, TXNDC11, CLASP1, NMT1, BOLA3, YWHAB, NELFCD, DENR, C12orf57, PCGF1, EIF4A2, SH2D1A, GNAS, CPNE7, POTEF, SUB1, ZNF664, LSM6, CCZ1, FAM174A, NSUN5, VAMP8, SPDYE9, TNRC6C, DPY30, FAM167A, RPSA, KCTD18, EXOSC9, SAMD3, ITM2A, DPM1, SELENOS, APRT, CNIH1, SENP6, HMGN3, PSMD11, ZCRB1, HDLBP, VBP1, UBA3, SOS1, LRRC37A, DUS1L, ACOT4, CTNNB1, EPHA4, MDH2, DLL1, PAN3, PLPBP, GOLGA8H, STARD5, EIF4G2, SLC25A12, SARAF, ARHGEF6, DDX18, DYNC1LI1, JKAMP, SEC22B, HLA-DRA, RPS3A, POM121, PSMG2, PSMB7, ZNF740, XRCC5, FAU, RACK1, POM121C, HTRA2, CAPN12, RPF1, ANKRD36, MCM6, RPS23, HTATSF1, SLC25A6, ATF4, FDX1, INTS8, ZSWIM9, JAML, NBN, CMTM7, SRSF5, SDF2L1, CHCHD4, TOMM7, MFNG, RPL28, ZC3H15, EPRS1, STK26, TBCD, GRINA, KHSRP, PDCD10, CCT2, CLTB, EEF1G, PRELID1, LAMTOR4, NECAP1, LGALS3, STK17A, ANKHD1, GSTP1, BCL2A1, OCIAD1, RBIS, NME1-NME2, SRP72, SDHB, PCK2, RPL7, TRAPPC4, PLA2G6, CBX3, KHDRBS1, ZNRF2, TOMM20, U2SURP, SKIL, CMAS, SMC6, RPL32, PORCN, APIP, CATSPER1, FNBP4, MBP, SH3BGRL3, ANP32E, PIN1, PGM1, NAE1, GLRX3, AHSA1, TMEM126A, ATG3, MALSU1, COPS3, DDX21, RPL5, COPZ1, SUMO2, HLA-DMB, DYNC1I2, PLPP1, ARPC2, TAF1D, PLGRKT, COMMD8, CHUK, RPL37, ZFAND1, USO1, DYNLRB2, DDX10, UMAD1, CIAO2B, FXYD7, VARS1, NPRL3, COX4I1, LDOC1, SETD3, RPS13, HLA-DRB3, RPL17, RPAIN, POLR1F, GTF2B, CYTIP, DNAJC25, TNFSF4, NUDT19, ATP5MF, EID2, EIF3I, GSTO1, PIGY, CHAF1A, OSTC, CGRRF1, LRRC75A, MAP3K8, TAF7, HSPE1, ASF1A, IL10RA, UFC1, NFKB1, CHMP6, DMAC1, COXFA4L3, TST, PLAU, NOL7, ABCE1, HOPX, PTEN, IRF2BP1, HSP90AA1, RPL34, NDUFB4, BRIX1, HLA-DPB1, TM2D3, BSCL2, SCYL1, EIF3A, ACTG1, USP20, SELENOH, RPL35A, SRP14, GRK2, ZNF146, TUBB2B, PWWP2B, ARPC3, RAP1GDS1, TNFRSF11A, NUCLEOLIN, DUSP12, NDUFS3, SSU72, DUT, FKBP3, SSB, HNRNPUL1, PGLS, HADH, EIF4B, ATP5ME, TSG101, RBX1, USP16, RPS28, POLDIP2, DDOST, CTSA, C1orf74, BCCIP, RPIA, RPS20, CD2, PSMA2, STARD3NL, HNRNPDL, RPL15, RNPS1, PLEC, CASP4, RPS19BP1, GADD45GIP1, ATXN7L3B, LSM4, NCF1, GNLY, RSBN1L, CRTC2, PDE6G, SLC17A9, NUDT5, RWDD4, BCAT2, PWP2, TRAF4, COX5A, ITPA, RPLP2, RAN, SMIM13, NBPF20, E2F4, TALDO1, UBAC2, DNAJC7, BAZ1A
